Paper: PMC9900323 (part 1 of 2)
Source: Rummagene, which extracts columns of genes from supplementary tables. Genes are given as human symbols even where the study used another organism, and not in the table's order.

Column: cd-22-0199_supp_table_6_suppst6.xlsx-Supp_Table_6_qRTPCR_Probes-Suppl_Table_6_qRT-PCR_probes_used_relating_to_Methods
Caption: Supplementary Table 6 qRT PCR Probes  Click here for additional data file
Genes (8): FGF4, TEK, ACTA2, CDH5, VCAM1, COL1A1, CXCR4, GAPDH

Column: cd-22-0199_supp_table_2_suppst2.xlsx-Supp_Table_2_GSEA_Gene_sets-Unnamed_1
Caption: Supplementary Table 2 Gene sets for GSEA  Click here for additional data file
Genes (46): ABCB1, C1QC, KLF1, CLEC10A, ABO, VPREB1, PRTN3, HBB, TK1, GZMB, CD1C, HBG1, IRF8, HBD, SPINK2, CHST2, CTSG, CRIP3, VCL, CA1, ACO1, ANPEP, HLA-DPB1, S100A9, LYZ, SELL, AREG, AHSP, NKG7, ELANE, SPN, AZU1, TGM2, FAM178B, PF4, PPP1R14C, DCANP1, S100A8, AVP, PRKAA2, C1QB, ABCA1, GP1BB, MPIG6B, MPO, EPOR

Column: cd-22-0199_supp_table_2_suppst2.xlsx-Supp_Table_2_GSEA_Gene_sets-Unnamed_2
Caption: Supplementary Table 2 Gene sets for GSEA  Click here for additional data file
Genes (49): JCHAIN, RRM2, ACVR1B, EGR1, CD14, MYC, LYZ, C1QA, TPSB2, FYB1, CCR9, ACSM3, AZU1, SMIM24, ARPC5L, ABCA1, ITGAX, UBXN10, C1QTNF4, CLEC10A, KLRB1, PRDX2, NEGR1, PPBP, RNASE2, PF4, AHSP, CSF1, DHRS9, ADGRG6, HBB, PLEK, SHE, ADAM28, MPEG1, SPINK2, HLA-DPA1, TMEM53, ELANE, HBG2, TMEM92, SCT, CYP27B1, FAM219B, S100A8, KLF1, C1QC, MLLT3, ACKR3

Column: cd-22-0199_supp_table_2_suppst2.xlsx-Supp_Table_2_GSEA_Gene_sets-Unnamed_3
Caption: Supplementary Table 2 Gene sets for GSEA  Click here for additional data file
Genes (49): C1QA, ABI3BP, CA1, AREG, CDS1, TPSAB1, HBD, SPINK2, ELANE, TGFBI, ADGRA3, HLA-DPB1, NPTX2, NRXN2, HLA-DQB1, HBA2, ANXA2, HLF, TFR2, GP9, MPO, ITGAM, ITGA2B, PRTN3, AVP, C1QB, CD19, E2F8, MYC, CAVIN1, KLF1, CCL4, S100A12, CD52, HRH1, IFIT1B, CYTL1, HBM, CEBPD, IRF7, ADAM8, CD22, LMNA, CBFA2T3, ATP8B4, CAP1, ABCA10, S100A9, ADGRG6

Column: cd-22-0199_supp_table_2_suppst2.xlsx-Supp_Table_2_GSEA_Gene_sets-Unnamed_4
Caption: Supplementary Table 2 Gene sets for GSEA  Click here for additional data file
Genes (50): REXO2, MMEL1, IRF8, TYMS, CD34, ALCAM, CFD, LOX, AIF1, CTSG, PRSS57, BEX1, ATF3, NREP, TFR2, S100B, CPA3, UBE2C, HLA-DRA, RNF182, HBG1, FCER1A, TSPOAP1, HBZ, CNRIP1, MPEG1, HMOX1, IRF7, PRSS1, CD5L, GZMA, IL1B, VWF, AHCYL1, RAP1B, PLAC8, GP9, HBA1, ARMCX1, RETN, CSTA, HOPX, CD36, CD1A, ITGAD, ABCA2, PRTN3, CSF2RB, SELENOM, ITGAX

Column: cd-22-0199_supp_table_2_suppst2.xlsx-Supp_Table_2_GSEA_Gene_sets-Unnamed_5
Caption: Supplementary Table 2 Gene sets for GSEA  Click here for additional data file
Genes (51): CIITA, FCN1, SRGN, ADAM10, ANK3, ITGAV, CTNNBL1, ABCA9, LTB, ASF1B, CDH1, CCDC50, SELP, HBA1, HBG2, PRSS2, MPO, ZWINT, SPINK2, LIPA, CNRIP1, KCNE5, FAM47E, CD74, CMC1, HLA-DRB1, LGALS1, ANXA1, ZNF70, SLC52A3, LMO4, ATP2B1, CD34, AKR1C3, CD1B, MS4A7, APOE, KCNH2, CAVIN2, LYZ, ART1, CST7, GATA2, ELANE, BLVRB, RPL22L1, UBE2C, CRHBP, PLEK, ANK1, LGMN

Column: cd-22-0199_supp_table_2_suppst2.xlsx-Supp_Table_2_GSEA_Gene_sets-Unnamed_6
Caption: Supplementary Table 2 Gene sets for GSEA  Click here for additional data file
Genes (51): SLC40A1, HBA2, TLCD2, SRGN, RAP1GAP, SPHK1, SDK2, ATP1B1, MYBL2, CSF1, HBZ, SHD, PLAC1, PLIN2, SCN3A, MDK, CFD, SELP, CD1C, TENT5A, CCNH, HLA-DPA1, GYPA, FCER1A, HLA-DRB1, PRSS57, HPGDS, CSF1R, LYST, ALDH1A1, ABCC8, SAMHD1, B4GALT1, G0S2, ANKRD27, HOPX, FUT6, GATA2, TMSB4X, HLA-DQA1, ASXL1, RAMP1, KCNH2, HBM, CCDC50, CCL3, MZB1, ITGAM, APOE, APOC1, HMOX1

Column: cd-22-0199_supp_table_2_suppst2.xlsx-Supp_Table_2_GSEA_Gene_sets-Unnamed_7
Caption: Supplementary Table 2 Gene sets for GSEA  Click here for additional data file
Genes (50): ATP2C1, HLA-DRB5, HS3ST1, ITGAD, CXCL8, SELL, CMTM5, ATP8B4, CST3, PDLIM1, CST7, B4GALT5, HLA-DQA1, TRIB2, LGALS1, CLEC11A, CCNY, PNP, CSF2, RNASE3, RHAG, ABCD1, HBG2, KCNE5, RTN4, DMKN, PRDX2, SLC25A37, NAA38, RRM2, ALOX5, RXFP1, IRF8, HPGD, FOLR2, KLF1, AVPR1B, LYNX1, HBM, GASK1B, RNASE2, CNRIP1, CD1D, RBPMS, C1QTNF4, LGMN, IFNG, SPNS3, ARMC8, AKR7L

Column: cd-22-0199_supp_table_2_suppst2.xlsx-Supp_Table_2_GSEA_Gene_sets-Unnamed_8
Caption: Supplementary Table 2 Gene sets for GSEA  Click here for additional data file
Genes (52): CTSG, CD1E, RHEX, SEL1L3, BCL2A1, AMIGO3, ALAS2, LILRA4, RNASE2, SPHK1, PRSS57, MNDA, HBZ, ABO, ITGA2B, ANKRD12, PRSS3, AHSP, PCNA, SNX31, GPR183, LYZ, MS4A6A, BLVRB, TTC22, PKMYT1, VCAN, AVP, HLA-DQB1, MBOAT7, CD52, SLC40A1, BAALC, MLLT3, FAM178B, FOSB, CCL5, GYPA, HMGA1, CSF3, MS4A3, CFP, RAB32, ASRGL1, TCEAL2, MYL4, FTL, BTK, TRIP6, S100A4, CST3, CD109

Column: cd-22-0199_supp_table_2_suppst2.xlsx-Supp_Table_2_GSEA_Gene_sets-Unnamed_9
Caption: Supplementary Table 2 Gene sets for GSEA  Click here for additional data file
Genes (49): NFKBID, PLA2G2A, GJA1, CD2, LOXL1, GNLY, SGO1, ARHGAP6, CCL3L3, CTSB, AHSP, ACVR1, MS4A3, GNB1L, CD14, ANKRD18A, KHDRBS1, ACE2, H4C3, HLF, SLPI, CST3, HLA-DRB1, ALAS2, PRDX2, LTB, BAALC, AVP, LIMS1, CTHRC1, PKMYT1, CFD, ANXA5, BCL3, TPM2, BCL11A, CXCR4, CXCL3, DHCR24, HLA-DRA, S100A12, CD74, PKLR, NGFR, RPS3, CD84, CSF2RB, BLVRB, BAMBI

Column: cd-22-0199_supp_table_2_suppst2.xlsx-Supp_Table_2_GSEA_Gene_sets-Unnamed_10
Caption: Supplementary Table 2 Gene sets for GSEA  Click here for additional data file
Genes (47): LDHB, KIF11, COL23A1, PHGDH, SLC25A37, PLK2, FAM43A, MARCO, ILK, RNASE3, ALAS2, ABHD4, BMS1, CAMK2D, APC, LGALS1, EMCN, SLC4A1, NME4, TSPO, ACP2, HOXB5, RNASE2, CD22, BEX1, IGSF6, GATA1, BCL6, SAT1, CLIC1, PLD4, EML3, FEN1, TM4SF1, LYZ, XCL1, CDCA7, CEBPB, CD74, HMBS, CLEC9A, EPO, LIME1, NRGN, PPP1R14A, CNRIP1, APP

Column: cd-22-0199_supp_table_2_suppst2.xlsx-Supp_Table_2_GSEA_Gene_sets-Unnamed_11
Caption: Supplementary Table 2 Gene sets for GSEA  Click here for additional data file
Genes (50): RNASE2, ABTB3, NME1, GAS7, MNDA, IGFBP2, RPS4X, COBLL1, VWA5A, RAC2, CTSW, ARID4B, ACP5, FKBP4, RAPGEF4, SOD2, NIBAN2, NPC2, LGALS9, LMNA, HEMGN, FLI1, GYG2, ENHO, CD33, BHLHE40, CRHBP, GIMAP7, KIAA0930, SLC40A1, MPO, CLEC9A, HLA-DRB5, RETN, ITGA2B, ZNF414, BTK, LIMCH1, BLNK, TUBB, GYPA, FERMT3, AHSP, BEX1, KLF1, CEP55, AREG, DAAM1, HLA-DQA2, PIK3IP1

Column: cd-22-0199_supp_table_2_suppst2.xlsx-Supp_Table_2_GSEA_Gene_sets-Unnamed_12
Caption: Supplementary Table 2 Gene sets for GSEA  Click here for additional data file
Genes (46): BIRC2, IL3RA, SELENBP1, MS4A7, C2orf69, TNFRSF25, FCGR3A, DYNLT5, KLRC1, MS4A3, FOS, CD34, BCAR3, CPVL, MYL9, CXCR4, IGLL5, MPIG6B, TYROBP, SKAP1, RBPMS, ARMCX2, APOC1, AURKB, SRGN, FBXO7, PDLIM1, LGALS3, MECOM, COTL1, KCNK17, ACSM3, BEX2, RRM2, LY86, TPSB2, CTSG, GYPB, NIBAN3, GABRE, HMGA1, GYPA, OR11H2, CALU, VCL, CSTA

Column: cd-22-0199_supp_table_2_suppst2.xlsx-Supp_Table_2_GSEA_Gene_sets-Unnamed_13
Caption: Supplementary Table 2 Gene sets for GSEA  Click here for additional data file
Genes (50): CALR, FOSB, BMP2, LAT, C2, HOXA9, PCNA, TSPOAP1, CCNB2, PLAUR, MPST, AIRE, SETBP1, AOAH, JAML, RNF180, HBE1, HEMGN, BIRC3, PTPRS, PLP2, BEX4, JCAD, CACNB2, RHAG, HLA-DRA, CSF1R, CD36, HBA1, CACNB3, KCNE3, VCAN, NPM1, KCNH2, CST7, MNDA, THRB, LGALS2, SLC39A3, EREG, HDC, SERPINB10, BAALC, ACTA2, ABCB1, TIMD4, DDIT4, EPCAM, SPTA1, KLHL31

Column: cd-22-0199_supp_table_2_suppst2.xlsx-Supp_Table_2_GSEA_Gene_sets-Unnamed_14
Caption: Supplementary Table 2 Gene sets for GSEA  Click here for additional data file
Genes (47): BMP2, SNX3, AFDN, FAM178B, MTURN, CA2, MORC4, CSF2RB, TFR2, F13A1, CSF1R, PDLIM1, BMPR1A, GATA1, CD37, DUSP1, EEF1B2, CALN1, CD82, S100A10, MYO10, S100A6, XCL2, NUCB2, C12orf75, BCL11A, SNCA, FNBP1L, CENPM, RNASE6, CCNJ, ALDH1A1, RAI14, CD68, ACTB, SIGLEC6, MCM7, PLD4, PTAFR, HEMGN, GMPR, BSPRY, GBP2, CXADR, DOCK1, SYNGR1, HOMER3

Column: cd-22-0199_supp_table_2_suppst2.xlsx-Supp_Table_2_GSEA_Gene_sets-Unnamed_15
Caption: Supplementary Table 2 Gene sets for GSEA  Click here for additional data file
Genes (48): CALCRL, HLA-DMA, CD69, CRHBP, CDK6, RPS6KA4, BST2, PRDX2, BIRC3, ILK, APEX1, PLAUR, CDCA5, CSF2RA, CFD, UROD, PLAG1, ECE1, CD109, CLEC9A, CD63, HGF, SNCA, NPM1, RNASE6, TSPO, ADAM8, GATA2, RGS18, BTG1, S100A4, C2, CD38, NMU, TLR7, MPO, FAM178B, RNASE1, FOS, C1orf54, NME1, LZTFL1, DUSP2, SAMHD1, FANCD2, BMPR2, ERC2, KEL

Column: cd-22-0199_supp_table_2_suppst2.xlsx-Supp_Table_2_GSEA_Gene_sets-Unnamed_16
Caption: Supplementary Table 2 Gene sets for GSEA  Click here for additional data file
Genes (50): CXCL3, ANXA2, ADAM19, ADAM9, HLA-DMB, HHAT, STOM, TMEM14C, PPP1R14A, IDO1, LIG1, CDH1, BTG2, BTF3, KLF1, CD74, CDK7, GP9, ULK2, MMP2, CRHBP, ADGRG1, SNRPD1, PRF1, LDHB, SPIB, SLC4A1, CYP2C8, C3, CEP15, APOBEC3B, CA2, CFH, VWF, FAM89A, BPGM, RAB44, SLC18A2, BIRC5, CD3D, MNDA, ANKRD18A, S100A11, TYROBP, IL1RN, CETP, BAHCC1, EZR, OLR1, CHST1

Column: cd-22-0199_supp_table_2_suppst2.xlsx-Supp_Table_2_GSEA_Gene_sets-Unnamed_17
Caption: Supplementary Table 2 Gene sets for GSEA  Click here for additional data file
Genes (50): CDK9, HTR1B, C3orf80, SOD2, APOC1, ADORA2A, CD7, FABP2, REXO2, MKI67, CRHBP, CALR, C9, FEN1, TSPOAP1, ITM2A, UGCG, CD3E, COL5A1, SPOCK2, FOLR2, PRAM1, FERMT3, MGST3, STEAP3, PALLD, PPP6R2, IRF8, CCL19, STXBP2, VIM, BLVRB, LGALS3, CD1C, CENPA, FTL, CENPU, DDIAS, HMBS, CAVIN2, ARPC5, FAM3C, ANXA1, HERPUD1, FAM89A, FKBP4, SDF2L1, PPARGC1A, BTG3, GYPA

Column: cd-22-0199_supp_table_2_suppst2.xlsx-Supp_Table_2_GSEA_Gene_sets-Unnamed_18
Caption: Supplementary Table 2 Gene sets for GSEA  Click here for additional data file
Genes (47): MYO1D, HLA-DQA2, MINPP1, C9orf43, CCL2, MPC2, MS4A2, MNDA, AGER, CHEK1, TUBB, TFR2, MTSS1, CDKN1C, HES6, FCGR3A, CCL4L2, CCL20, NTSR1, TLCD4, PFKFB2, CD34, NUP214, RPL10A, H4C3, CD3G, MS4A6A, SLC25A37, BPGM, TP53I13, TUBA1B, GYPB, FOSL2, RUBCNL, MYO16, RNASE6, HLA-DRB1, CRHBP, ALPL, GZMM, ST14, EFNB2, CST7, CA2, CD9, CKB, CAPG

Column: cd-22-0199_supp_table_2_suppst2.xlsx-Supp_Table_2_GSEA_Gene_sets-Unnamed_19
Caption: Supplementary Table 2 Gene sets for GSEA  Click here for additional data file
Genes (50): CTNNB1, ALOX12, ATP7B, ANK1, KIT, UROD, CHEK2, AGTRAP, BLVRB, CD4, AIF1, IMPDH1, IFITM1, FOXO1, ACTN1, CKB, CCL20, JCHAIN, DCK, BCL2A1, RASSF4, CEBPA, CCL8, HLA-DRB5, CRIM1, LAPTM4B, HMGN5, KBTBD11, CAPG, CDCA2, SERPINB1, MYL12A, RGS10, SLC4A1, ENAH, SELENOP, ATP5MC1, HBE1, RNASET2, TCF4, CALN1, SLC2A4RG, RPL3, SELENBP1, NUCLEOLIN, TYRO3, ADGRG6, NAPRT, CA2, MPO

Column: cd-22-0199_supp_table_2_suppst2.xlsx-Supp_Table_2_GSEA_Gene_sets-Unnamed_20
Caption: Supplementary Table 2 Gene sets for GSEA  Click here for additional data file
Genes (47): CSTA, S100A11, MYL4, CCL4, IL33R, ARID5B, TMCC2, EIF5A, BATF3, OR13C2, FCRLA, RIN2, FTH1, BLVRB, PSAP, LGALSL, DMKN, CD44, ZFP36, PTPRS, UBE2C, AIFM3, CKAP5, IKZF1, ENG, IL2RB, PLAC8, RETN, CAP1, EPCAM, UGCG, HBQ1, ATP5IF1, SAT1, ZFP36L1, CYLD, TLN1, LGALS1, CCNG2, HBA2, ADGRG6, EIF3E, MCM4, PBK, PLPPR3, SRD5A1, MS4A4A

Column: cd-22-0199_supp_table_2_suppst2.xlsx-Supp_Table_2_GSEA_Gene_sets-Unnamed_21
Caption: Supplementary Table 2 Gene sets for GSEA  Click here for additional data file
Genes (44): CCL5, RNASE3, HMGB2, TKT, CFH, CBX2, DACH1, FKBP1A, GADD45A, MORC4, TAP1, GYPC, TNFSF10, ST6GAL2, SEL1L3, RNASE2, TYMP, TYROBP, AKR1C1, TMSB4X, CDH1, KLRD1, FAAH, MDH1B, LILRA4, CD5, EGFL7, CD200, CPA3, CDK4, CAPG, PLIN2, CTNNBL1, RGS18, IL3RA, AIRE, IL1A, FCGRT, CNRIP1, PTPRF, BLVRB, SLC25A39, LPO, S100A6

Column: cd-22-0199_supp_table_2_suppst2.xlsx-Supp_Table_2_GSEA_Gene_sets-Unnamed_22
Caption: Supplementary Table 2 Gene sets for GSEA  Click here for additional data file
Genes (45): CCN1, MPO, TMEM14B, DUT, SAMHD1, ACE, CASP3, GATA3, TLR2, GATA1, CD40, ITGB3, NPM1, S100A11, STAB1, IL1B, PROM1, HLA-DMA, CD55, DAPK1, GP1BA, COBLL1, PLBD1, CTSD, CSF3R, AK1, GZMK, HLA-DPB1, KCNE5, SLC25A39, LGALS1, FNTA, C1QA, ALDH1A1, CST3, CCDC171, CSNK2A1, ADA, FOXO1, TGM2, CFD, PRKAR2B, MMRN1, LTC4S, POU6F1

Column: cd-22-0199_supp_table_2_suppst2.xlsx-Supp_Table_2_GSEA_Gene_sets-Unnamed_23
Caption: Supplementary Table 2 Gene sets for GSEA  Click here for additional data file
Genes (46): TTC7A, S100A11, ETS1, S100A4, TOP2A, CCL20, NDC80, SMIM1, ALDH3B1, SLC2A1, RPL7, CD59, CCND1, LSP1, MZB1, VAMP8, MS4A6A, PLPPR3, DIAPH1, CSF3R, ITM2C, UBAC1, ADAM28, SELENBP1, SNAP25, RAP1B, CD44, FOSL2, CCDC175, EIF5A, SELL, GP1BA, EPCAM, CTNNBL1, FURIN, DDX5, MAFB, TMSB10, RANBP1, TUBB2A, IL3, EPX, ID2, GBP4, CDH1, TPM1

Column: cd-22-0199_supp_table_2_suppst2.xlsx-Supp_Table_2_GSEA_Gene_sets-Unnamed_24
Caption: Supplementary Table 2 Gene sets for GSEA  Click here for additional data file
Genes (48): HMGB2, CEBPA, EPB42, CTSS, CD52, CD7, DEPDC1, TPT1, CTPS1, HDAC1, CD3D, CCNL1, CCDC42, CDC45, NECAB1, RAP1A, CLEC7A, BTLA, SORBS2, ALOX15, C1QBP, CCL22, DLK1, TIMP1, ADD2, FCGR1A, RPS18, RPS14, ALOX5AP, DNASE1L3, LYST, CD163, FECH, TMEM14C, CTSG, PNMT, COL6A2, PTGS1, TGFB1, IL5, FLT3, PKLR, CTSL, JAML, NUDT17, PLEKHG1, SPINK2, HIF1A

Column: cd-22-0199_supp_table_2_suppst2.xlsx-Supp_Table_2_GSEA_Gene_sets-Unnamed_25
Caption: Supplementary Table 2 Gene sets for GSEA  Click here for additional data file
Genes (47): HLA-DMB, TREML1, ATP6V1B2, IL6, LY86, SHD, TAOK3, ALOX5, CKS1B, SPAG17, EPB42, EPOR, MPC2, PRRT4, NME4, EXOSC8, LPO, LGALS1, OAT, CD163, CD59, DNAJB9, CD8A, PYCARD, HIPK2, CCRL2, TSPO, CCNB1IP1, FGD2, TMEM14B, PRDM16, UCK2, DNM3, THY1, PSAP, F2R, AMMECR1, MID1, GFI1B, DCAF7, S100A10, ABCC4, GSTA4, MYORG, NFKBIA, MARCO, SERPINF1

Column: cd-22-0199_supp_table_2_suppst2.xlsx-Supp_Table_2_GSEA_Gene_sets-Unnamed_26
Caption: Supplementary Table 2 Gene sets for GSEA  Click here for additional data file
Genes (46): DRAM1, IRF5, MFAP4, KBTBD11, NPC2, OSBPL3, NPM2, CXCL8, IL17RA, DDAH1, GATA1, RAB27B, ID1, CCL3, SELENBP1, C1orf162, H4C3, NUCLEOLIN, CD44, CPNE3, MS4A3, HLA-DPA1, SLC2A1, ALOX5AP, CCL4L2, SSB, VWF, RPS3A, CDK1, MLLT3, SGPP1, IL1B, KLF1, HEMGN, CH25H, CD164, TNNI2, SYT2, CD8B, SMIM24, CYBB, DEPDC1B, SERPINB10, FBXL13, ACAT2, VIM

Column: cd-22-0199_supp_table_2_suppst2.xlsx-Supp_Table_2_GSEA_Gene_sets-Unnamed_27
Caption: Supplementary Table 2 Gene sets for GSEA  Click here for additional data file
Genes (45): FAM107B, ID2, C1QTNF4, RAP1B, C1QB, CD63, ITGA2B, CORO2A, GZMH, JAML, GPT, CD34, HLA-DPB1, GGTA1, LIPA, CLEC2B, BAG3, VSIG4, TPM1, NAMPT, CD69, RAN, KCNH2, KCNIP2, GBGT1, CD52, TCF4, SEC61B, PA2G4, STAT4, ANXA2, DST, CD9, GNAI2, UROD, LDLR, CYFIP2, GPR183, APOC1, DLAT, CALR, HLA-E, FGL2, MPO, RPS14

Column: cd-22-0199_supp_table_2_suppst2.xlsx-Supp_Table_2_GSEA_Gene_sets-Unnamed_28
Caption: Supplementary Table 2 Gene sets for GSEA  Click here for additional data file
Genes (45): CREG1, SERPINB1, GRAP2, ITGB3, C1QC, CDH7, HLA-DQA1, IFITM2, CR1, CST3, TMCC3, SLC35F6, ICMT, RFESD, CCL4, DLC1, RPS19, KPNA2, ID3, AIF1, ANXA1, RGS18, HNRNPA1, MPL, LSP1, SLIRP, ELOVL6, MT-ND1, CSTA, MPIG6B, H1-10, DUSP6, CD80, MYBL2, RCSD1, ARL4A, ACADS, P2RY6, S100A4, SCT, TLCD4, HES6, ZNF532, CREM, MCL1

Column: cd-22-0199_supp_table_2_suppst2.xlsx-Supp_Table_2_GSEA_Gene_sets-Unnamed_29
Caption: Supplementary Table 2 Gene sets for GSEA  Click here for additional data file
Genes (45): CRYM, CD83, SNRPD1, EIF5, PLD3, TFRC, DNAJC6, ABCG4, ARHGAP4, CALHM6, MPEG1, RAB31, ANXA11, RGS2, MCM3, CR2, CRHBP, KCNH2, NFKBIA, IFIT1, CTSB, NTAN1, PKM, SELL, LYST, FECH, CD36, CHRM3, HLA-DQB1, SSR4, LSP1, ALAD, CLIC3, ASPM, PRKCZ, IFNGR2, GYPC, TRPC6, CDKN2D, PA2G4, PRDX1, MAPK10, CEBPD, ATP5F1A, CTNNBL1

Column: cd-22-0199_supp_table_2_suppst2.xlsx-Supp_Table_2_GSEA_Gene_sets-Unnamed_30
Caption: Supplementary Table 2 Gene sets for GSEA  Click here for additional data file
Genes (45): ENO1, LILRB5, RPL7A, PIK3AP1, ANXA2, IFI30, SLAMF7, CDKN1A, LSP1, CSF3R, TOP2A, TIMP3, DHRS11, ARRDC1, BLOC1S1, UROD, CTSO, TIFAB, FN1, LRRC70, ELK3, ZWINT, HES1, CD247, MGST3, OR5AP2, C1QBP, TST, JUNB, HLA-DRA, MNDA, RPLP1, S100A6, DCTPP1, LYZ, SLC9A9, CD5L, CLEC9A, PLBD1, MYLK, DTL, KITLG, PSMB9, SLC25A39, CSF1

Column: cd-22-0199_supp_table_2_suppst2.xlsx-Supp_Table_2_GSEA_Gene_sets-Unnamed_31
Caption: Supplementary Table 2 Gene sets for GSEA  Click here for additional data file
Genes (29): PIR, SYK, TRIM47, LAPTM4A, CEBPB, ARHGDIB, DUT, MTMR11, PBX1, B4GALT5, KLF1, LPIN1, HLA-DRB1, DEGS2, MT-ND6, DNM1L, PRC1, CLEC11A, MYCT1, CSF1R, CRHBP, BMP4, EPB42, ANXA6, KEL, KLF10, EPC1, CXCL1, SERINC2

Column: cd-22-0199_supp_table_2_suppst2.xlsx-Supp_Table_2_GSEA_Gene_sets-Unnamed_32
Caption: Supplementary Table 2 Gene sets for GSEA  Click here for additional data file
Genes (29): PCLAF, LTBP1, ABCC3, CORO1A, MECOM, EIF2AK1, NDRG1, A4GALT, LEFTY2, CEBPD, ARHGDIA, MT-ND2, LEF1, SNX10, CAST, S100A4, CXCL10, C3, RILP, APOE, ERG, BIN1, RETN, CRYGD, HLA-DRB5, CCR7, PCED1B, MARCO, CSF2

Column: cd-22-0199_supp_table_2_suppst2.xlsx-Supp_Table_2_GSEA_Gene_sets-Unnamed_33
Caption: Supplementary Table 2 Gene sets for GSEA  Click here for additional data file
Genes (27): LXN, LTBP2, CLEC5A, GUCY1B1, HRH2, CXCL11, HOOK1, CFLAR, CTSF, SCML4, SCN9A, P2RY2, RNASE6, NRDC, HLA-E, CSF2RA, IL3RA, CHAF1A, DDC, APP, LMO2, LST1, PLEKHO1, FFAR2, APOE, RFESD, EIF2S1

Column: cd-22-0199_supp_table_2_suppst2.xlsx-Supp_Table_2_GSEA_Gene_sets-Unnamed_34
Caption: Supplementary Table 2 Gene sets for GSEA  Click here for additional data file
Genes (27): FFAR3, ANK1, PCDH9, ATP5IF1, CEBPD, ADAMTS3, MAP3K7, ESCO2, CXCL13, CSF3, FAM169A, SLC12A9, MCM2, ARHGEF1, LYL1, CD99, CLCF1, ZFP36L1, PTK2, JUP, HLF, F13A1, C12orf75, LAPTM4B, EIF5B, TENT5A, CYTL1

Column: cd-22-0199_supp_table_2_suppst2.xlsx-Supp_Table_2_GSEA_Gene_sets-Unnamed_35
Caption: Supplementary Table 2 Gene sets for GSEA  Click here for additional data file
Genes (26): SPTSSB, PLIN2, AHDC1, COL14A1, GLIPR1, HMGA2, RUFY1, FECH, TCF4, CD93, BATF3, PLA2G5, CSF1, CYYR1, MPL, KIF4A, SEMA3C, CES1, ALOX5AP, CXCL2, ARL6IP5, CSF3R, HBD, NCOR2, EREG, HGF

Column: cd-22-0199_supp_table_2_suppst2.xlsx-Supp_Table_2_GSEA_Gene_sets-Unnamed_36
Caption: Supplementary Table 2 Gene sets for GSEA  Click here for additional data file
Genes (27): CXCL3, RASD1, KBTBD11, NAP1L1, GINS2, ART3, FPR1, NFIA, GPR155, DNTT, CDCA3, TUBB1, GSTM3, DUSP10, GAL, CSF2, ANKRD44, ITGB5, NOG, CDC14B, LMNA, FAM171A1, FAM3C, DLK1, SDF2L1, ID2, IL6R

Column: cd-22-0199_supp_table_2_suppst2.xlsx-Supp_Table_2_GSEA_Gene_sets-Unnamed_37
Caption: Supplementary Table 2 Gene sets for GSEA  Click here for additional data file
Genes (27): ATP6V1A, PAQR8, FANCI, C1QTNF4, PMEPA1, EPHB6, EPO, CXCL1, TYROBP, HAL, TSC22D1, RAMP1, FPR2, ASAP2, CD2, PLAC8, EPHB4, RIC3, IRAK3, MPC2, FGD5, PLA2G5, CXCL5, EMCN, FECH, DPPA4, CENPH

Column: cd-22-0199_supp_table_2_suppst2.xlsx-Supp_Table_2_GSEA_Gene_sets-Unnamed_38
Caption: Supplementary Table 2 Gene sets for GSEA  Click here for additional data file
Genes (27): PPT2, GOLT1A, CYTH4, FBXO7, NEK2, DSG2, ACSM3, TC2N, DIAPH2, AVP, CXCL10, CEBPA, CXCL6, FKBP1A, ATL3, PPM1A, FCER1G, REXO2, ABCA10, EMP3, NOXA1, DYRK2, KLF4, AGPAT2, IRF1, FLT3, EPOR

Column: cd-22-0199_supp_table_2_suppst2.xlsx-Supp_Table_2_GSEA_Gene_sets-Unnamed_39
Caption: Supplementary Table 2 Gene sets for GSEA  Click here for additional data file
Genes (27): CXCL11, FECH, PRSS57, AFAP1, FNBP1, OSBPL11, S100A6, CELSR1, TICAM2, LIME1, MYC, TMEM106C, GNAQ, CYTIP, FCER2, DNAJA4, ALAD, CDH18, ATP1A1, RPL9, KBTBD3, KAT6A, PLAC8, C6orf141, PKMYT1, EBPL, PPP1CA

Column: cd-22-0199_supp_table_2_suppst2.xlsx-Supp_Table_2_GSEA_Gene_sets-Unnamed_40
Caption: Supplementary Table 2 Gene sets for GSEA  Click here for additional data file
Genes (26): IFITM2, MEF2D, PLTP, SPESP1, CXCL2, CORO1A, SH3BGRL3, C1QTNF4, CD47, APOL4, RYR3, FCGR1A, FOXO1, EEF2, CCNB2, LDB1, LIMCH1, UCHL1, PPP1R15A, TCF19, FKBP14, ATP1B3, ABLIM1, DDX17, THBS4, AMOT

Column: cd-22-0199_supp_table_2_suppst2.xlsx-Supp_Table_2_GSEA_Gene_sets-Unnamed_41
Caption: Supplementary Table 2 Gene sets for GSEA  Click here for additional data file
Genes (25): FRMD4B, S100A8, FLT3, STRADB, SCPEP1, RAB31, NEDD4L, MAPKAPK2, VPS45, IL13RA1, RGCC, ATP2A2, CXCL3, DMD, PLXDC2, GINS2, TRAF3IP3, SLC38A5, GPR135, UGT3A2, KCNA5, GNG11, EGFL7, NUSAP1, CTDSPL

Column: cd-22-0199_supp_table_2_suppst2.xlsx-Supp_Table_2_GSEA_Gene_sets-Unnamed_42
Caption: Supplementary Table 2 Gene sets for GSEA  Click here for additional data file
Genes (26): PNMT, RAP1B, COL5A1, LILRB4, LIPG, SPC25, H2BC21, MUC1, ATP2A3, LPAR6, ABHD4, LDLRAD2, ZNF14, LRP3, EHD2, FLT3LG, PRSS57, TMOD1, AHNAK2, RHOA, CXCL6, SACK1D, DST, HAUS6, CKAP2L, GCNT2

Column: cd-22-0199_supp_table_2_suppst2.xlsx-Supp_Table_2_GSEA_Gene_sets-Unnamed_43
Caption: Supplementary Table 2 Gene sets for GSEA  Click here for additional data file
Genes (29): PLXNB2, TLR4, GP1BA, MXI1, RFC4, FNDC3B, RAB11A, HBS1L, RIGI, SPHK1, LRRFIP1, MMRN1, HERPUD1, DUSP6, ATP5F1A, ELN, SERPINE1, GNL1, MEIS1, HDC, SLC39A8, PBXIP1, KLRG2, FGR, RHOH, EIF3D, SLC44A1, HDAC7, GDPD1

Column: cd-22-0199_supp_table_2_suppst2.xlsx-Supp_Table_2_GSEA_Gene_sets-Unnamed_44
Caption: Supplementary Table 2 Gene sets for GSEA  Click here for additional data file
Genes (27): SLC22A4, EIF3L, GP1BB, EBI3, MYL4, MAFF, SLC25A15, MYB, ILF2, CD164, TNNI2, HDC, SEC61A2, NOG, CAV2, IL17D, S100A6, ATP5F1B, IL24, PRKCD, MED12L, LILRA4, DENND5A, ICAM4, SLC22A15, GUCY1A1, SKI

Column: cd-22-0199_supp_table_2_suppst2.xlsx-Supp_Table_2_GSEA_Gene_sets-Unnamed_45
Caption: Supplementary Table 2 Gene sets for GSEA  Click here for additional data file
Genes (28): MARVELD3, MCM10, GATA3, HIRA, DYTN, ATP5F1C, ELMO1, SKIL, CD53, HBD, CLEC7A, CDKN3, SLC48A1, MAFG, GP5, H2AC18, NCKAP1L, RGCC, GCSAML, DNAJB4, P2RX5, TRAPPC14, SERPINB8, ERO1B, HDAC7, EMP1, GPR183, HBB

Column: cd-22-0199_supp_table_2_suppst2.xlsx-Supp_Table_2_GSEA_Gene_sets-Unnamed_46
Caption: Supplementary Table 2 Gene sets for GSEA  Click here for additional data file
Genes (25): NFATC2, ENPP4, SAMHD1, HMGB1, LILRB4, KCTD12, MAP3K8, H2BC10, PKM, PTK2, MACROH2A1, DRAM1, PTAFR, G0S2, SLC12A2, CAPRIN2, GP9, FUT4, SLC20A1, JMJD6, HBQ1, MAN2B1, SYNGR1, EMCN, ATP5PB

Column: cd-22-0199_supp_table_2_suppst2.xlsx-Supp_Table_2_GSEA_Gene_sets-Unnamed_47
Caption: Supplementary Table 2 Gene sets for GSEA  Click here for additional data file
Genes (27): TMEM14C, CCDC149, LPCAT3, LSP1, NFE2, SMAD1, B4GALT5, ACTR3, PLEK, SAMHD1, DUSP1, MECOM, A4GALT, PRKCH, C16orf54, ERG, BCL6, ASF1B, H2BC5, HMGXB4, FAM107B, SKA3, SMIM10, ATP5PD, CITED4, GATA1, GYPA

Column: cd-22-0199_supp_table_2_suppst2.xlsx-Supp_Table_2_GSEA_Gene_sets-Unnamed_48
Caption: Supplementary Table 2 Gene sets for GSEA  Click here for additional data file
Genes (28): EVI2A, RNF130, NFIA, PREX2, HLA-DRA, PLSCR4, SLC29A1, ACTR2, SLC75A1, NOTCH1, FSIP2, MEF2A, TLN2, CTTNBP2, SLC35H1, FCER1G, MEF2C, HNRNPR, SRGN, RMI2, SMAD3, RAB32, PLK3, DUSP2, ATP5IF1, PKIG, H2BC6, ATP5ME

Column: cd-22-0199_supp_table_2_suppst2.xlsx-Supp_Table_2_GSEA_Gene_sets-Unnamed_49
Caption: Supplementary Table 2 Gene sets for GSEA  Click here for additional data file
Genes (28): MGST1, MTSS1, DUSP4, ATP5MF, H2BC8, UBASH3A, THAP9, ADGRE2, SMAD6, SERPINB1, DNAJA4, IGLL1, MMP25, VWA5A, RASSF8, KALRN, CAVIN2, NDFIP2, HS2ST1, FAM133A, HLA-DRB1, NIBAN1, DGKZ, APOBEC3B, PIM1, FAM111B, HCST, JAML

Column: cd-22-0199_supp_table_2_suppst2.xlsx-Supp_Table_2_GSEA_Gene_sets-Unnamed_50
Caption: Supplementary Table 2 Gene sets for GSEA  Click here for additional data file
Genes (26): LPCAT3, HLA-DRB3, SLC44A1, PIK3IP1, GTSE1, SSPN, MEIS1, SMAD7, HSP90AA1, HAGH, ATP6V0C, SPTBN2, HES1, ATP8B4, CBX6, PRKCB, CA3, FHL1, SERPINB2, DUSP5, RHOH, CPM, GIMAP6, DTX4, GP9, MTSS2

Column: cd-22-0199_supp_table_2_suppst2.xlsx-Supp_Table_2_GSEA_Gene_sets-Unnamed_51
Caption: Supplementary Table 2 Gene sets for GSEA  Click here for additional data file
Genes (26): LIMS1, PGBD4, PHF3, S100A9, RPS24, MLLT3, CXCR2, SULF2, HMBS, KCNE5, EDN1, ASPSCR1, EMP3, PLD4, RIOK3, SMURF1, HLA-DRB4, IDE, SLCO5A1, TTC39C, AXL, ADAMDEC1, FHL2, PF4V1, HBS1L, FBXW9

Column: cd-22-0199_supp_table_2_suppst2.xlsx-Supp_Table_2_GSEA_Gene_sets-Unnamed_52
Caption: Supplementary Table 2 Gene sets for GSEA  Click here for additional data file
Genes (27): RUNX1, SLC44A1, CTTNBP2NL, TLR7, HDAC4, AGAP3, TFRC, PTPRJ, FGD5, HLA-DRB5, BASP1, ALAD, IDH3A, S100A8, MMRN1, ITFG1, LFNG, DLGAP2, FNBP1, EFNA1, HLF, TMEM140, UBAC1, RHOU, HGD, SMURF2, MPPED2

Column: cd-22-0199_supp_table_2_suppst2.xlsx-Supp_Table_2_GSEA_Gene_sets-Unnamed_53
Caption: Supplementary Table 2 Gene sets for GSEA  Click here for additional data file
Genes (27): MT-ND2, ERMP1, EGR1, CPM, FTH1, GCSAML, MYZAP, SEC14L2, ZNF678, RSU1, RPS13, S100A4, HBD, IPO5, EPSTI1, IL18R1, HOPX, SETD7, ARHGEF40, BCAP31, HRH2, SPTBN1, IL11, KLHL27, SPTA1, KIAA0930, JAML

Column: cd-22-0199_supp_table_2_suppst2.xlsx-Supp_Table_2_GSEA_Gene_sets-Unnamed_54
Caption: Supplementary Table 2 Gene sets for GSEA  Click here for additional data file
Genes (26): FXR1, KCNQ5, NFIA, MT-ND5, IL11RA, CDC25B, HOXA5, PLXND1, NPR3, BCL2L13, FCER1G, STRADB, UROD, GNAI1, DEPTOR, CASP3, SPI1, CC2D2A, EGR2, CTSF, RFLNB, MX1, TGFB1, SLC2A5, EEF2, CD300C

Column: cd-22-0199_supp_table_2_suppst2.xlsx-Supp_Table_2_GSEA_Gene_sets-Unnamed_55
Caption: Supplementary Table 2 Gene sets for GSEA  Click here for additional data file
Genes (27): KIFAP3, S100A9, PRDX2, NAMPT, DTX3L, GBP2, IL1A, HOXB2, TGFBR1, CMTM5, CLEC4A, MGAT3, IGFLR1, LY75, CLMB, GSTM5, QSOX1, MARCKSL1, RRP9, STAT5A, SLC37A3, IGF2BP2, SLC17A9, EGR3, GNG10, BID, NPTN

Column: cd-22-0199_supp_table_2_suppst2.xlsx-Supp_Table_2_GSEA_Gene_sets-Unnamed_56
Caption: Supplementary Table 2 Gene sets for GSEA  Click here for additional data file
Genes (25): ADSS2, CCND3, GABARAP, GPER1, MATK, THRB, CD226, UBXN10, TGIF1, KNTC1, HOXB3, HRH2, SIGLEC15, BIRC3, PNPO, TOP2A, EHD1, GUCY1A1, BABAM2, GLIPR1, SLITRK4, TNFRSF25, DNM3, IL1B, SATB1

Column: cd-22-0199_supp_table_2_suppst2.xlsx-Supp_Table_2_GSEA_Gene_sets-Unnamed_57
Caption: Supplementary Table 2 Gene sets for GSEA  Click here for additional data file
Genes (28): SLC2A5, ANK1, TFPI, SLC38A1, THBS1, MECOM, NFKBIA, H2AC25, PMEPA1, CCDC112, ADGRG6, LANCL2, TNXB, HLA-DRA, XYLT2, HSP90B1, PANX1, IL1R1, FGD2, STX3, EIF1, JUN, RAP1GAP2, THSD7A, GLRX, UBAC1, COL2A1, BRI3BP

Column: cd-22-0199_supp_table_2_suppst2.xlsx-Supp_Table_2_GSEA_Gene_sets-Unnamed_58
Caption: Supplementary Table 2 Gene sets for GSEA  Click here for additional data file
Genes (27): HTR1F, GUCY1A1, BST1, TPO, IL1R2, ANGPT1, MPC2, TNFAIP2, CCDC50, HINT1, STX5, ETS2, ACOX2, TNFRSF21, H2BC21, TJP1, LDHB, MYO9B, NR4A1, CMTM7, SLC40A1, SLC43A3, CYBB, TM6SF1, RPS4X, HOOK1, SUN2
